Paper: PMC11452732
Source: Rummagene, which extracts columns of genes from supplementary tables. Genes are given as human symbols even where the study used another organism, and not in the table's order.

Column: CTM2-14-e70039-s006.xlsx-Sheet1-Supplementary_Table_4_The_sequences_of_primers_used_in_RT-qPCR
Genes (9): METTL3, WTAP, GAPDH, FTO, ALKBH5, PARP1, NPM1, YTHDC1, METTL14

Column: CTM2-14-e70039-s011.xlsx-Sheet1-Unnamed_2
Genes (239): EIF4E, AKT1, SOX6, FASN, TP53, ATG5, TK1, TAFAZZIN, KITLG, CDCP1, COL3A1, TNKS, RDM1, CSF1, PRMT5, SMAD3, CIITA, IFIT2, EPHA3, GFI1, MARCKSL1, TJP1, JPH2, WTAP, PIM1, FBXW7, FSCN1, ATG7, FN1, NCOR2, TGFB1, THOC5, DRG1, HNF1A, CXCL12, LRP6, CHFR, ADAR, RAB2B, KRT14, RPS6KB1, HGF, NOTCH2, ESRRG, FZD10, ASPM, MMP3, LAMTOR5, ITGB1, JAG2, RUNX2, BCL2, CD274, KRT7, ZBTB4, CBX8, DAPK2, MAP1LC3B, TEK, PIK3R1, NFIC, SLC2A1, BRD4, SEC62, BAX, CTNNB1, HES1, EGFR, CASP9, BATF2, DNMT3A, VEGFA, MYD88, MX1, OSGIN1, NKX3-1, CCNA2, HNRNPL, GLS2, BACE2, SERPINF1, ADAM19, KLF4, NRIP1, AK4, SP1, MPG, ABCB1, BAK1, JUNB, ATAD2, SOX4, NOTCH1, YPEL5, PDK4, CPT1B, HMBOX1, HEY2, FOXO3, ADARB1, SETD7, ITGA6, METTL3, APC, ZNF750, SNAI1, MET, CDH2, PPARA, CDC25C, PLAU, EEF2, ACTA2, HSPD1, IKBKB, SPHK2, ZMYM1, IGF1R, CASP3, TRAF5, TMEM238L, ABCD1, HIF1A, PLK1, JUN, ICAM1, CD9, BMP2, SRSF6, ALYREF, SOCS2, PTPN11, COL1A1, XPO1, MAPK14, MYC, SP2, TFAP2C, ULK1, PPARGC1A, MMP13, TIMP1, HSPA1B, TIMP2, LEF1, SOX2, SNAI2, RELA, MTOR, BMI1, PARP1, AGER, RFX1, FOXO1, COL4A1, CDK1, SRSF3, DTX3L, ATM, CCND1, SPP1, EIF4EBP1, SEPTIN2, HDGF, KCNJ11, DLL3, BGLAP, MMP2, EIF3H, IFNB1, DUSP5, PGD, DNAJB4, ARHGAP5, CUX1, VANGL1, EZH2, KIF3C, UGT2B7, APOBEC1, DEGS2, FGF2, MMP1, GLI1, YY1, IFITM1, PTEN, NOTCH3, CCNB1, DVL1, NCBP1, SQSTM1, REL, MMP9, AGO2, TEAD1, APOBEC3A, SRSF11, CYP2C8, CSF2, PRDM2, LAMA4, HK2, BCL2L1, S100A4, WWTR1, EIF3B, CDKN1A, MDM2, TRIM22, LRCH4, AXL, MGMT, UCK2, MAPKAPK2, RHOB, PES1, BCL2A1, DDX39A, KRT10, HSF1, HSPB1, YAP1, EIF3C, CDKN1B, EVI5L, VAV3, MIS12, BIRC3, TRIM7, CDH1, STAT2, DLL1, AFF4, CCNE1, IGF2BP3, DGCR8, NUCB1, LHPP

Column: CTM2-14-e70039-s005.xlsx-Sheet1-Supplementary_Table_7_the_list_of_LNCAROD_binding_proteins_in_KYSE150_cells_identify_by_ChIRP-MS_assay
Genes (22): TUFM, HSPA9, TGM3, SRSF3, ATP5F1A, SLC25A19, DSP, PPIA, NPM1, PKP1, KRT18, RPS8, SERPINB12, HNRNPD, PARP1, JUP, APOD, KPRP, RACK1, AHNAK, HNRNPK, C1QBP
